Paper: PMC12532413
Gene lists read by software from the paper's tables and supplementary files (Rummagene). Names were converted to human gene symbols, whatever the organism studied; row order is not kept.

Column: 41065_2025_539_MOESM2_ESM.xlsx-S2-Unnamed_4; 41065_2025_539_MOESM2_ESM.xlsx-S2-Unnamed_5
Genes (269): AAK1 ABL1 ABL2 ADRM1 AHR AKT1 AKT2 AKT3 ALK AR AURKA AURKB BCKDK BCL2 BCL2L1 BCL6 BLK BMP2K BMPR1A BRAF BRD2 BRD3 BRD4 BRD7 BRD9 BRDT BTK BUB1 BUB1B CAMKK1 CD274 CDC20 CDC7 CDK1 CDK10 CDK11A CDK11B CDK12 CDK13 CDK14 CDK16 CDK17 CDK18 CDK2 CDK4 CDK5 CDK6 CDK7 CDK8 CDK9 CHEK1 CIT CLK1 COQ8A COQ8B CRABP1 CRABP2 CRBN CSK CSNK1A1 CSNK1D CSNK1E CSNK2A1 CSNK2A2 CSNK2A3 CYP1B1 DAPK1 DDR2 DHODH DLG4 EED EEF2K EGFR EIF2AK2 EIF2AK4 EIF4E EPHA1 EPHA2 EPHA3 EPHB2 EPHB3 EPHB4 ERBB2 ERN1 ESR1 ESRRA EZH2 FER FGFR1 FGFR2 FKBP1A FLT1 FLT3 FYN GAK GSK3A GSK3B GSPT1 HASPIN HDAC1 HDAC2 HDAC3 HDAC6 HIPK1 HMGCR HTT IDO1 IGF1R IKZF1 IKZF3 IRAK1 IRAK3 IRAK4 ITK JAK1 JAK2 JAK3 KAT2A KAT2B KIT KRAS LATS1 LCK LIMK1 LIMK2 LRRK2 LYN MAP2K1 MAP2K2 MAP2K5 MAP3K1 MAP3K11 MAP3K12 MAP3K20 MAP3K21 MAP3K7 MAP4K1 MAP4K2 MAP4K3 MAP4K5 MAPK1 MAPK10 MAPK11 MAPK12 MAPK13 MAPK14 MAPK3 MAPK6 MAPK7 MAPK8 MAPK9 MAPKAPK2 MAPKAPK3 MAPKAPK5 MAPT MARK2 MARK3 MARK4 MAST3 MCL1 MDM2 MELK MERTK MET METAP2 MINK1 MKNK2 NEK1 NEK2 NEK3 NEK4 NEK9 NLK NTRK1 NTRK2 NTRK3 NUAK1 PAK4 PARP1 PARP2 PARP3 PBRM1 PCNA PDCD1 PDE4A PDE4B PDE4C PDE4D PDE6D PDIK1L PDK1 PDK2 PDK3 PIK3CA PIK3CG PIM2 PIR PKMYT1 PKN3 PLK1 PLK4 PRAG1 PRKAA1 PRKAA2 PRKCI PTK2 PTK2B PTK6 PTPN11 RARA RARB RARG RIOK2 RIPK1 RIPK2 RPS6KA1 RPS6KA3 RPS6KA4 RPS6KA6 RPS6KB1 RPS6KC1 SBK1 SGK3 SIK2 SIK3 SIRT2 SLC9A1 SLC9A2 SLC9A4 SLC9A7 SLC9B1 SMAD3 SMARCA2 SMARCA4 SNCA SNRK SRC STAT3 STK10 STK17A STK17B STK32C STK33 STK35 STK38 STK4 STK40 SUZ12 TACC3 TAOK2 TAOK3 TBCK TBK1 TEC TESK2 TGFBR1 TNK1 TNK2 TRIB3 TRIM24 TRPM7 TTK TYK2 UHMK1 ULK1 ULK3 VHL WEE1 YES1

Column: 41065_2025_539_MOESM2_ESM.xlsx-S3-Unnamed_1
Genes (56): ADAMTS7 ADAMTSL1 AKR1A1 APLF AXIN1 BACH1 BCAR3 CAMK2G CASQ2 CD79B CDKN1A CHRDL2 CLCNKA CLCNKB CRIM1 DNAJB1 EPM2A FBXL17 FKBP7 GEM HSPA4 IMPA1 ITIH4 KAT5 KLHL25 LAMB1 LCAT LCN1 LILRB5 MAPT MAST2 METRN MITF MST1R NISCH NMB NOS1AP P4HA1 PI4K2B PIK3R3 PRDX1 PRKCA PRKCQ PROCR PROM1 PSMC3 SLC12A4 SLC6A6 SMARCB1 TESK2 TKT TLR9 TNNC1 TTN UBA6 VSIR

Column: 41065_2025_539_MOESM2_ESM.xlsx-S4-Table_S4_The_results_of_colocalization_analysis
Genes (19): BACH1 CASQ2 CHRDL2 CLCNKA EPM2A HSPA4 IMPA1 ITIH4 LAMB1 LCAT MAPT MAST2 METRN NMB NOS1AP PRKCA SMARCB1 TESK2 UBA6
